Paper: PMC13664408
Source: Rummagene, which extracts columns of genes from supplementary tables. Genes are given as human symbols even where the study used another organism, and not in the table's order.

Column: v1.xml-Table_1-Gene
Genes (18): TP53 IDH1 GNAQ MYC PTEN RET CTNNB1 HRAS GNAS MET MED12 PDGFRA KRAS BRAF PIK3CA NRAS SMAD4 KIT

Column: v1.xml-Table_2-Gene
Genes (7): SMAD4 BRAF KRAS PIK3CA TP53 NRAS HRAS
